Gene lists read by software from the paper's tables and supplementary files (Rummagene). Names were converted to human gene symbols, whatever the organism studied; row order is not kept.

Genes (5): PFKM, ACTB, IL6, PKM, HK2
Column: mmr-31-01-13383.nxml-Table_I-Gene

Paper: PMC11564906
